Gene lists read by software from the paper's tables and supplementary files (Rummagene). Names were converted to human gene symbols, whatever the organism studied; row order is not kept.

Genes (24): CCL2, CCL5, CSF1, CSF2, CSF3, CXCL13, CXCL8, CXCL9, IL10, IL11, IL13, IL15, IL16, IL17A, IL2, IL4, IL5, IL6, IL6R, IL7, TIMP1, TIMP2, TNFRSF1A, TNFRSF1B
Column: Table2.docx-0-Supplementary_Table_2_Serum_Inflammatory_Cytokines_Changes_from_Baseline_up_to_4_weeks_after_IVI_treatment_N_22; Table3.docx-0-Supplementary_Table_3_Serum_Inflammatory_Cytokines_Changes_from_Baseline_up_to_4_Weeks_in_Mild_ROP_N_14; Table4.docx-0-Supplementary_Table_4_Serum_Inflammatory_Cytokines_Changes_from_Baseline_up_to_4_Weeks_in_No_ROP_N_14; Table5.xlsx-Supplementary_Table_5-Unnamed_2

Paper: PMC10800500
